Paper: PMC8688813
Source: Rummagene, which extracts columns of genes from supplementary tables. Genes are given as human symbols even where the study used another organism, and not in the table's order.

Column: main.nxml--Gene
Caption: few TFs were differentially expressed in CHH cells compared to controls at Day 0 (**Table 4**)  Summary of transcription factors regulating chondrocyte fate and differentiation found significantly DE in CHH cells compared to controls during FDC transdifferentiation. Changes in expression were calculated as fold change (FC) to control Day 0. The FDR values are indicated as follows: the significance of CHH patients against controls for each day of differentiation: * FDR ≤0.05; ** FDR ≤0.01, *** FDR ≤0.001Day 0FCSOX9SOX5SMAD3SMAD6NFIXRARBRARGRUNX2NFATC1STAT5ASTAT5BGLI1SP7ZBTB20SNAI1FOXO3FOXO4HIF1AHEYATF4ATF3FOSFOSL2CEBPBCEBPD
Genes (24): ZBTB20 RUNX2 CEBPD SP7 SOX5 NFIX FOXO4 STAT5A FOS ATF4 ATF3 SNAI1 RARB STAT5B SMAD6 HIF1A FOSL2 GLI1 SMAD3 NFATC1 SOX9 CEBPB FOXO3 RARG
